Paper: PMC6803711
Source: Rummagene, which extracts columns of genes from supplementary tables. Genes are given as human symbols even where the study used another organism, and not in the table's order.

Column: 41398_2019_608_MOESM4_ESM.docx-1-Gene
Caption: 4-μm-thick sections. The primary antibodies used in this study are listed in Supplementary Table **1**  Supplementary Tables
Genes (9): PAX6, DBI, SHANK1, SLC1A2, BMP7, SHANK3, GRIN2C, SYNDIG1L, S100A8

Column: 41398_2019_608_MOESM4_ESM.docx-2-Gene
Caption: 4-μm-thick sections. The primary antibodies used in this study are listed in Supplementary Table **1**  Supplementary Tables
Genes (10): GRIN2C, GAPDH, SLC1A2, SHANK1, DBI, BMP7, S100A8, PAX6, SYNDIG1L, SHANK3

Column: 41398_2019_608_MOESM5_ESM.xlsx-Total-gene_name
Caption: could have widespread effects, direct or indirect, on gene expression by affecting histone acetylation levels1**6**  Supplementary Table 6
Genes (1303): IRS2, ADRA1D, SEMA6B, FBXL16, ARHGAP27, ATAD2, NFIC, CTXN1, ZNF239, RFWD3, YPEL1, NHLRC4, MKI67, GEMIN4, IGIP, AK1, EFCAB7, MAP9, MOV10L1, TAMALIN, KCNJ12, LMNB2, CSRP1, CRB2, ZNF670, APPL2, SAMD11, CAMK2A, AQP4, RNF44, RPL4, TMA16, ANKRD9, ENGASE, RPS6KA4, PTPRZ1, INTS12, TIMP3, LRRC4B, SLC4A3, LENG9, RALGAPA2, RND3, MMP17, KCNT1, RPRML, VIPR1, JADE3, OPLAH, TNXB, MAP7D2, TOLLIP, LMTK1, ARHGAP19, CD93, CLEC14A, CNN3, EGLN2, RAB11FIP3, ZNF662, RASSF7, HEPH, LRTM2, BBOX1, NOS3, TTC13, PARP4, NLRP6, HBB, SMIM43, SDHAF1, PITX3, SCRIB, MPP2, SORD, PMP22, TOX2, SEMA5B, FAM184A, APC2, REPS1, DDX55, WNT6, PDZD7, MTMR10, IGFBPL1, CNOT2, IFI44L, GPR150, VASN, KCNK4, TAFA5, FKBP7, PPP1R3F, APOBEC2, SPEG, IFT25, COMTD1, PON3, KLHDC9, ACSF3, KIFC2, IQSEC3, PLPP3, EGFL7, DOHH, ODF2, DVL1, PFKL, SERTAD1, HOOK2, MCPH1, TMEM121, MAP4K2, TMEM141, LINGO1, ALKAL2, PPP1R16A, YIF1B, ZNF627, SLC25A10, LGI4, PIPOX, TPPP, TNC, TMEM54, ZNF831, MFNG, ATP13A2, CHKA, CAPN10, DRD3, ARHGAP39, NOM1, KCNH3, SCN5A, B9D1, AGAP2, NUP205, LRFN2, CNPY1, WDR13, GABRA4, SLC29A4, SLC5A6, SOCS1, RBM43, ELAC1, USHBP1, INF2, LURAP1, CEBPB, ZNHIT2, WHRN, NALF1, ZNF146, HTRA1, DCC, SERTAD4, HGS, SERP2, PGP, ARHGEF26, LRFN4, DHODH, PTPN23, PTRH1, CEP350, SLC22A17, B3GALT6, MGRN1, ATP2B3, GPR6, INTS14, B4GALT2, ENDOU, TKFC, PCSK1, GRIN2B, GSTM4, DECR1, SHISA6, CHD5, BAIAP3, PHOSPHO2, ADGRA2, RANBP3L, MARVELD2, SSTR3, CARMIL2, ATP6V0C, ADCK5, SKI, GPSM1, CAMK2B, TOPBP1, TMPRSS9, IGF2BP2, EME2, OPHN1, TMEM184B, BRI3, GHDC, SNX27, RPL31, ETFDH, ABCD2, NDUFS7, MPPE1, TNFSF13, EGR3, MYO5B, SNAPC2, DOT1L, CCDC124, NGEF, SLC25A22, HPCAL1, NEGR1, RNF39, ECI1, TNRC18, NDP, DNAL4, ALDOC, HSPB3, C1QL1, BLOC1S3, DUSP19, YDJC, GNA11, KLHL26, LIMK1, ZSCAN18, KCNAB2, TPX2, ACSS3, BCL2L2, PLIN3, IGFBP2, KLF5, PRUNE1, FOXC1, RABL6, USP28, TMEM14A, DNM1, CRB1, ZNF575, EDA, REV3L, ANKRD12, TMEM65, MIA3, XIAP, TMEM8B, CILP2, PLPPR3, DNAAF4, CLUH, MAP2K7, LYL1, ST6GAL2, HSPB1, ZNF837, CXCL12, CALCOCO2, MEGF6, SDCBP2, INHBB, FMNL1, ERCC2, KCNF1, PRORP, PLEC, LRATD1, CDK5R2, AQR, GRAMD4, RAP1GAP2, SLCO1B1, FBXW5, LIN9, MAST3, POLR2I, LRRC56, RASL10A, PPIL2, C1QL2, MYPOP, NRK, METRNL, VGF, DMTN, TMEM132A, AIMP1, SLC12A9, HTR1B, SHC2, IRF6, ILF2, WFS1, ABCA2, MACROD1, RASSF2, ZNF34, ANTXR1, EHBP1L1, CBX6, EGR4, RASAL1, IFNGR1, ZNF195, CACTIN, BAMBI, SEMA3D, WDR48, DYNLRB2, ZNF580, STMN1, PLD3, GRIK5, TMEM161A, SGSM2, PNOC, CPLX1, INHA, ZNF688, AURKA, NEO1, NLRC3, TLE2, KCNE5, SCN1B, CKAP2L, DNPH1, HSD11B1L, PGBD5, RAI1, GRIP2, PDZD4, UIMC1, LRP5, UNC5A, INTS1, DLGAP2, PLD5, BOP1, LMTK3, TRPV2, MBD2, FBXL7, GJD3, OSBPL9, RRM1, PPIA, ACVRL1, MYH7B, PRR36, IZUMO1, SAC3D1, ARC, AGRN, NCOR2, INTS6L, GLI4, ESRRA, DLG4, GPR21, RNF182, CLEC11A, FLRT1, BZW2, CACNA1H, SULT2B1, ATCAY, GADD45G, GRWD1, ZNF256, WEE1, FBRSL1, POU3F3, KISS1R, CACNA1F, CHST8, LAD1, JUNB, SLC30A1, MYBPC2, CCNK, LCN9, CEP170B, PAK4, APLNR, NR2C1, TBKBP1, CARD9, TWIST1, TTC9B, MNT, RGS19, SOX9, SERPINA3, LRRC47, EPN1, PPP1R12C, PLK5, ANO7, DIO2, SHANK3, FCRL3, CYP2S1, GTPBP6, POLB, EPHB6, MYO1C, ENDOG, FASTK, DECR2, ZC3H7A, ACD, DOC2B, CX3CL1, PPP1R17, GSTT1, TIPE1, ECI2, TERT, FKBP10, PCP2, NTNG2, ELF2, LHFPL1, LRRN3, ARHGDIG, ZNF432, ALKBH7, MTCL2, CPLANE2, NFKBIA, EGFR, PAK6, PTPN2, PCSK1N, SLC12A5, SPRED3, IFITM10, FOXQ1, B3GAT3, TRIM41, USP2, ADAMTS15, RASGRP4, GCHFR, MAP3K10, MASP1, IRGQ, RSL1D1, CDKAL1, SLC26A11, FAM171A2, EXOSC10, CARD10, SMIM18, TAF1C, SIGIRR, CRTAC1, ERCC5, LRRC3B, C1D, NCSTN, RNFT2, THOP1, RPS17, ADORA2A, NPTX2, CD164L2, FAM229A, SNX6, SNCG, RTKN, PTPN5, ABLIM2, LIFR, FAM181B, DARS1, RNF208, ASPHD1, FOSB, UNC13C, MYH11, OTUD1, JPH2, PLEKHH3, IDO2, SRCIN1, LIN7B, TDRD9, CHADL, TMEM204, ARX, RFTN2, BCAM, ZNF579, NIFK, VAV3, SOX17, ELFN1, KLK1, ZNF414, TMEM191C, TECPR1, CAT, SLC2A13, C2CD4B, ZDBF2, AP5B1, HYLS1, CBX7, PRSS16, ELP4, CFAP46, DMPK, WNK2, RBP1, PTPN13, SIPA1, CCDC61, ZNF521, SLC33A2, PRIM2, VWA5B2, MAN1C1, NHLH1, CHMP6, ADGRD1, TMEM91, PODN, LY6E, TMUB1, VCAN, RDH13, PIBF1, ARHGAP15, SLCO1C1, TPR, TMEM178A, RHPN1, F3, SPTB, NKPD1, SLITRK1, TELO2, HIC1, USP54, EVA1B, HAUS6, SCARB1, COL26A1, GJC2, BEGAIN, ARL15, PIK3R6, SLC8A2, KIF26A, GPSM2, ZSCAN12, PABIR2, MGME1, MBD6, PALM, PAX6, QPCTL, ZNF787, TBX3, BDH2, ZNF300, JUND, LRP3, SLC16A1, IRF2BP1, LTA4H, CDK2AP2, DPF3, MAP1LC3A, BLM, LRRIQ1, NADK, SYT9, MMS22L, NR2F6, RBM6, ADRA2C, KCNN1, MAP3K11, KIZ, ADAMTSL2, RPP38, CBLN3, FNBP4, NASP, SYNPR, F12, NME3, ELOVL2, DENND4C, ABI3BP, DEXI, GALNTL6, MCRIP2, ARHGAP22, NREP, ZIC4, METRN, SHARPIN, MMAA, PLCH2, RIN1, VASH2, HADHA, CCDC85C, TDRD3, NECAB2, ZNF668, DENND4B, COPS9, ZNF284, VSTM2B, PRDX1, EID2, BICDL2, GSTM3, ASPDH, IER3IP1, MTRF1L, PPIL6, DEPTOR, AK2, TMSB15A, CSPP1, POLD4, SH2B3, PIN1, DYNC2I1, HSPB6, SNCB, DNAH11, MSI2, ULK1, PSMD8, SPPL2B, CEP95, KCNQ2, DEGS2, MRPL16, ZNF45, CPNE7, EZR, VWA2, PRMT6, SUPT20H, EFCC1, SLC7A5, MBD5, TCF12, FBXL19, SRGN, GABRA6, SARNP, SPTBN5, VGLL2, ZNF865, BICRA, MSN, IGSF8, EIF3L, CHST12, SDC2, KLHL21, RASA4B, GBGT1, GPR19, CBLB, SMIM10L1, GMFG, MAPK8IP2, ANKRD65, SH2D5, ARG2, ADGRL1, KDM5A, TIE1, CCDC85B, MAP7D1, SOD3, MARVELD1, SP8, JAG2, GAS2L1, ZNF420, CDH4, MSH6, NUBP2, TSHZ2, CCDC80, EBF4, AHCTF1, SPTBN4, ATP10B, MZT2B, IL1RAPL1, TAF6L, B3GAT1, HSPBP1, TMEM179, CIMAP1B, ZNF22, DNAJC5, ANO8, SLC26A1, EPHX4, LIMA1, DRAP1, ZFPM1, ACTN1, SOWAHA, BRD8, AKAP17A, SMAD6, SPHK2, LRFN3, KANK3, RIN2, VEPH1, BBC3, SMAD7, TFPT, KIF19, DLK2, LRWD1, EAPP, C2CD4C, RPS15A, UHRF1, ADAP1, CA11, DUSP8, PCYT2, ZNF791, MAPK8IP3, ZNF775, NTN3, SKIL, ADARB2, SLC66A2, EXOSC4, GATM, CARTPT, CERS1, NUP88, CETP, ADGRG1, TXNIP, NPFFR1, SUCLG2, LDAH, CCKBR, HSPA12B, PSD, AHCYL1, FGF1, FAM110D, CTU1, FOXD1, SETD2, BRD7, MIGA1, KCNG2, RANBP17, FAM43B, CST3, SLC32A1, DTWD2, ANKRD26, KANK4, RIGI, NSMCE2, ZNF577, HTR6, ADCK2, C1QTNF1, CD24, EPC1, EPS8, CISD3, CIAO2B, PATL1, TFR2, NYAP1, FBXL18, NFE2L3, PLPPR2, ARID4A, TMEM117, LTC4S, MKX, RTP2, C1QTNF4, RABAC1, RNF144A, RFLNB, SPINT2, ZNF628, RNF207, LINGO3, CHEK1, PPP1R37, CFAP44, TTC22, MFSD12, MRPS31, WASHC2C, RBP4, MEIS1, FABP7, TCF15, RASSF4, B9D2, NRM, FIGNL2, RTN4R, NOXA1, ZBTB7A, USP24, EXTL1, AASS, NRXN2, USF2, ZNF93, PCDH1, KLF4, TMEM100, BAIAP2L2, FIBCD1, GULP1, CNTN6, PTGES2, TMEM59L, COG2, KL, LRRC14B, ZNF322, EFEMP1, ROGDI, TBXA2R, DUSP2, ANKRD13D, ZNF444, SCN7A, FIBIN, PLPP2, CDCA7, BAIAP2, ANAPC11, DRD2, DRC8, CDC34, ARHGEF15, CCM2L, PLAC9, SCARB2, PCDH12, HBP1, NXT2, PDE2A, HADHB, ACBD4, ITPR3, TUSC1, CBLN4, POLE4, NUDT19, KAT2B, MTBP, MTFP1, KCNH2, MCRIP1, SLC30A3, SMC3, GPR137, NFE2L2, IER2, ARPIN, NUDT13, SLC12A2, GCSAML, NPAS1, ALDH7A1, PRRT3, SDF2L1, KCNG1, STK11, MPND, ANKRD11, KCNJ4, ECD, ADRA2B, LGI3, PRRT4, AP1G2, RFX1, TNK2, TTYH3, TMEM151B, MRPL4, KCNJ10, ZNF528, SBF1, WIZ, ABHD4, KCTD17, DCX, LY6H, SDR16C5, KLHL28, THBD, GRK6, GALR1, SH3TC1, CHRDL2, AGMAT, NIPAL2, ARHGEF4, RASL10B, ZNF616, FAM124B, DDX31, CABP1, ANTKMT, EDN3, CDH22, EME1, GLRX2, HRAS, TNFRSF14, SOX18, CDCA7L, SNX8, RHPN2, WDR86, STRA6, YJEFN3, GREB1, TXNRD2, UCP2, RPAP2, ATP10A, SLC10A3, ZNF664, UFSP1, B3GALT4, FUZ, CGNL1, FSD1, NDUFAF3, TBX1, TSPOAP1, C1QTNF5, CHTF18, SNAI2, SCAND1, KIF3A, EBF3, CAMK2N1, BUB1B, GAK, ARFGAP1, PHYHIP, SYNGR3, CLDN5, TRADD, SLC26A4, B4GALNT4, ABHD8, DDX52, SLC25A18, SIRAL1, NOTCH3, LRRC73, TTLL12, MESP1, YY1AP1, PSEN1, MAP1S, ADGRB1, GLRX5, CBARP, GAL3ST2, NMS, CASKIN1, MAFG, SEMA3G, MMP25, GAL3ST3, DCP1B, TMEM150B, XRN2, AP5Z1, ADRB1, GOLGA5, SMYD1, GPAA1, GALNT15, CD86, ADRA1B, MAPK8IP1, PDGFRA, SYN1, CHST1, DIRAS1, JPH3, PLEKHG5, LCN6, MTG1, CAVIN3, TLDC2, FAM131C, EEF1A2, ANOS1, PLEKHF1, GGN, FBF1, FUT8, DYNLL2, CHRDL1, LLGL2, NT5E, FSTL4, GOLIM4, SPATA2L, INTS13, FZD9, YIPF2, GABRD, TBC1D10B, RNF122, AP1S1, UNG, MEGF10, ZNF184, KCNK13, MEX3D, CHST9, BTNL3, MCOLN1, GALNT9, NANOS1, RGS1, ZKSCAN8, RGS12, PLCXD3, HDAC11, INKA1, DGKZ, SBNO2, LKAAEAR1, ADGRB2, F11R, PUSL1, UBALD1, PIP5K1C, TP53I13, EMG1, BSG, DPM3, SLC43A2, NEUROD1, GLUD1, NUDT16L1, EMILIN1, ZSCAN26, RCCD1, ALS2CL, CEND1, RTN4RL2, GPR162, WDR3, MED16, GRIN1, LRRC75B, FOXO6, FGF22, TMEM107, KIF24, ZMIZ2, SLC1A3, ZNF12, TLCD3B, PHF19, PTX4, IBA57, ICAM5, PDLIM5, ABHD17A, AURKAIP1, DOCK1, ERF, DHFR, ZNF766, NCAPH, DCXR, FOXC2, LRRD1, CRH, BRD4, RFX4, DACT3, PPP1R12A, BRSK2, NEURL1, MAGIX, FBXL15, ARHGAP44, MYADML2, PHLDA3, SNRPC, LRCOL1, CTPS2, MARCKSL1, GGA1, FBXO2, TGFBR3L, PHGDH, CACNG6, NDUFB2, CPAMD8, CAPS, CAMK2N2, SLC16A3, RPS24, RNASE1, SSNA1, DAPK3, DLX2, RO60, RPL13, CHRNB2, LPL, SPON2, TSR3, ZKSCAN7, MEIS3, CRACDL, BOC, GALNT13, MEX3A, ADCY5, PPP6R1, ARID4B, MORN1, LRRC37A2, TMEM151A, CDIPT, GLI3, SP9, DDN, ARL4D, STK17B, HDAC10, RYK, CCDC9, ZC3H7B, ATRX, SORCS3, HAGHL, ZFP69, LSR, VPS37D, GLI2, TP53BP2, EGR1, CKAP5, RPUSD1, LAGE3, NAT14, RHBDL1, SYNPO, FAM163B, PNMT, TNNT1, AATF, PIDD1, CRIP2, DENND1A, PON2, AMN, TIMP4, HIBADH, PITPNM1, LTBP4, PARVB, ZDHHC24, ASGR1, HES4, TMEM216, SSBP4, SYT5, ERV3-1, DBI, DYNC2I2, EPB41L4A, TMEM198, SLC12A8, PLXND1, TMEM160, FREM3, ZNF771, PEX6, HAUS7, PARD3, SCAF1, RGS14, KLF2, CRHBP, MZT1, ADGRA3, TRDN, GRAMD2B, SYT12, RPL7A, CNTNAP1, PTGS1, MPV17L, REEP6, DSC3, FERMT2, INPP1, KIAA0319, BDNF, IER5L, DPYSL3, PROSER2, SHANK1, TEX9, PCDH8, CHCHD10, DERL3, CDKN2B, ZNF710, DNALI1, FAM50B, PANX2, STAG1, NANOS3, PLEKHO2, SAT1, NRGN, DPY19L3, LRP4, APOD, MIB2, ATF4, TSLIG3C, PPFIA3, CAMTA2, TOP2A, KCNG3, DPF1, ALDH16A1, NPM1, PLPP7, VPS9D1, GNL2, CCR10, MBLAC1, CHRNA4, VSIG8, EXD3, KIF21A, UNC5B, PNKP, FAM89B, SLITRK4, ABCG2, ANKRD37, ZNF3, NEUROD6, PPDPF, SLC52A2, PLCD3, SP1, PTPRN, PTHLH, WTIP, ST7, NHERF2, FAM174A, HCN2, FRG1, NME7, HRH3, RAB11FIP5, NR4A1
